Source: Rummagene, which extracts columns of genes from supplementary tables. Genes are given as human symbols even where the study used another organism, and not in the table's order.

Genes (5): CXCL9, HGF, IL10, IL1RN, IL6
Column: fnagi-16-1324651.nxml-Table_1-Exposure

Genes (22): CCL2, CCL27, CCL5, CCL7, CSF1, CSF3, CXCL9, HGF, IL10, IL13, IL17A, IL18, IL2, IL4, IL5, IL6, IL7, IL9, KITLG, MIF, TNFSF10, VEGFA
Column: Table_1.XLSX-Supplementary_Table_1-Unnamed_1

Genes (25): CCL2, CCL27, CCL5, CCL7, CSF1, CSF3, CXCL10, CXCL9, HGF, IL10, IL13, IL17A, IL18, IL1RN, IL2, IL4, IL5, IL6, IL7, IL9, KITLG, MIF, TNF, TNFSF10, VEGFA
Column: Table_1.XLSX-Supplementary_Table_4-Supplementary_Table_4_All_removed_palindromic_SNPs_with_intermediate_allele_frequencies; Table_1.XLSX-Supplementary_Table_4-Unnamed_1; Table_1.XLSX-Supplementary_Table_5-Supplementary_Table_5_Detailed_information_on_instrumental_variables_of_41_circulating_inflammatory_cytokines_used_in_MR_analyses; Table_1.XLSX-Supplementary_Table_6-Unnamed_1; Table_1.XLSX-Supplementary_Table_7-Supplementary_Table_7_The_causal_estimates_of_41_circulating_inflammatory_cytokines_on_blinding_eye_diseases_obtained_by_four_MR_methods; and 3 more

Paper: PMC10848324
